Paper: PMC7593552 (part 1 of 2)
Source: Rummagene, which extracts columns of genes from supplementary tables. Genes are given as human symbols even where the study used another organism, and not in the table's order.

Column: Table_7.xlsx-LCAT_18vsCn_deg_down-Table_S3_Down-regulated_genes_by_12_5_μM_DN_in_A3_cells
Caption: mitochondrion disassembly, protein polyubiquitination, and vacuole organization ( Figure 4A , Tables S6 , **S7**)  Click here for additional data file
Genes (2263): ABCA10 ABCA2 ABCA3 ABCA5 ABCA7 ABCD1 ABCD2 ABHD15 ABHD5 ABHD8 ABI3 ACADVL ACAP1 ACAT2 ACBD4 ACER3 ACKR2 ACKR3 ACOT13 ACRBP ACSF2 ACSL3 ACSL5 ACSL6 ACTG2 ACTL6B ACTMAP ACTN3 ACTR3B ACVR1 ACYP1 ADAM11 ADAM19 ADAMTS10 ADAMTS13 ADAMTS7 ADAP1 ADAT3 ADCK5 ADCY10 ADCY4 ADCY7 ADGRA2 ADGRB2 ADGRL1 ADORA1 ADPRHL1 ADSS1 AFAP1L2 AGBL2 AGER AGFG2 AGRN AHDC1 AHI1 AHNAK AIDA AIFM2 AJM1 AK1 AK7 AK9 AKAP3 AKAP5 AKR1C3 AKT3 AKTIP ALDH2 ALDH3B1 ALDOB ALG10B ALKBH6 ALOX12 ALPK1 ALPK3 ALS2CL AMH AMOT AMPD3 AMT AMY2B ANKDD1B ANKEF1 ANKRD23 ANKRD24 ANKRD34A ANKRD42 ANKRD46 ANKRD6 ANKRD9 ANKS3 ANKZF1 ANO8 ANO9 ANXA9 AOC2 AOC3 AP3B2 APAF1 APBA3 APBB1 APBB3 APLF APLP1 APOBEC3C APOBEC3F APOBEC3G APOL3 APOLD1 APTX ARAP3 ARHGAP27 ARHGAP33 ARHGAP40 ARHGAP9 ARHGEF16 ARHGEF17 ARHGEF19 ARHGEF37 ARHGEF39 ARHGEF4 ARHGEF40 ARHGEF9 ARL13B ARL6IP6 ARMC12 ARMH1 ARR3 ARRDC4 ARSA ARSK ARV1 ARVCF ASAP2 ASAP3 ASB16 ASB2 ASCC1 ASCL5 ASF1B ASGR1 ASIC3 ASNS ASPDH ASPRV1 ATF7-NPFF ATG10 ATG16L2 ATG4C ATL1 ATM ATP10A ATP10D ATP13A4 ATP23 ATP2A1 ATP2B3 ATP2C2 ATP6V1G2 ATP7B ATP8B3 ATRIP ATXN1 AURKB AVPR2 AZIN2 B3GALT9 B3GNT9 B4GALNT1 B4GALNT4 B4GALT6 BACE2 BAIAP2 BANP BATF BBS10 BBS12 BBS7 BCAM BCAP29 BCDIN3D BCL2L10 BCL2L13 BCL2L2 BCL3 BCL7C BCL9L BCO2 BCORL1 BEND7 BEST1 BET1 BICDL1 BIRC3 BIVM BKGD BLM BLOC1S5 BLVRB BMF BMP1 BMP4 BOC BRCA1 BRCA2 BRICD5 BRIP1 BRME1 BTAF1 BTBD19 BTBD8 BTG2 BTG3 BTK BTN3A3 C11orf16 C11orf21 C11orf24 C14orf93 C15orf40 C16orf86 C17orf100 C17orf107 C18orf54 C19orf67 C1QL1 C1QTNF4 C1QTNF6 C1R C1RL C1orf162 C1orf216 C1orf74 C2 C20orf203 C20orf204 C20orf96 C21orf58 C2CD4C C2orf42 C2orf66 C2orf92 C3orf18 C4A C5orf34 C8G C9orf40 CA13 CA7 CABCOCO1 CABP4 CABYR CACNA1A CACNA1C CACNA1D CACNA1G CACNA2D2 CACNB1 CACNB2 CACNB3 CALB1 CALB2 CALCOCO1 CALML6 CAMSAP3 CAMTA2 CAPN12 CAPN14 CAPN3 CAPRIN2 CAPS CAPS2 CARD14 CARD8 CARF CARNS1 CASKIN2 CASP3 CASP8AP2 CATSPER2 CATSPERE CATSPERG CBARP CBLN3 CBR4 CBS CC2D1A CCDC121 CCDC125 CCDC126 CCDC136 CCDC14 CCDC146 CCDC15 CCDC157 CCDC17 CCDC18 CCDC183 CCDC200 CCDC24 CCDC30 CCDC57 CCDC62 CCDC74A CCDC74B CCDC81 CCDC9B CCHCR1 CCL25 CCND2 CCNF CCR5 CCR7 CCR9 CCS CCT6B CD109 CD248 CD27 CD300LG CD70 CD72 CD83 CD8A CDC42BPG CDC7 CDCA3 CDH23 CDH24 CDHR2 CDK1 CDK2 CDK5R2 CDKL3 CDNF CEACAM1 CEACAM19 CEACAM21 CEBPE CEL CELSR1 CELSR2 CEMIP2 CEND1 CENPT CEP126 CEP152 CEP164 CEP170B CEP19 CEP43 CEP57L1 CEPT1 CERCAM CETN3 CFAP119 CFAP20DC CFAP251 CFAP43 CFAP44 CFAP53 CFAP70 CFAP73 CFAP92 CFAP99 CGREF1 CHAC1 CHD3 CHDH CHI3L2 CHORDC1 CHRNE CHST1 CHST6 CHTF18 CHTF8 CIAO3 CIART CIITA CILP CIMAP1B CIMIP2B CIMIP2C CIPC CKB CKMT2 CLCF1 CLCN2 CLCN3 CLDN12 CLDN15 CLDN5 CLDN9 CLDND2 CLEC11A CLEC18B CLEC2D CLGN CLHC1 CLIC5 CLK1 CLK3 CLSTN3 CLTCL1 CLUL1 CMTM1 CMTM2 CMTM4 CMYA5 CNGA4 CNIH4 CNN3 CNNM3 CNTNAP1 COA5 COG4 COL6A1 COL6A2 COL7A1 COMTD1 COPZ2 COQ10A COQ8B COQ9 CORO1B CORT CPEB2 CPEB3 CPLANE1 CPLANE2 CPNE1 CPNE2 CPT1B CPT1C CRACR2B CRAT CRB3 CREB3L3 CREB3L4 CREBL2 CRELD1 CRIP2 CRIP3 CRMP1 CROT CRPPA CRY1 CRYAB CRYBG2 CRYGS CRYZ CSAD CSKMT CSPG5 CTDSP1 CTDSPL CTNNAL1 CTSK CTSV CTSW CTTNBP2NL CUL7 CYB5D2 CYB5R5 CYBC1 CYBRD1 CYLD CYP1A1 CYP1B1 CYP26B1 CYP2D6 CYP2S1 CYP39A1 CYP46A1 CYP4V2 CYSRT1 CYTH4 D2HGDH DAPK1 DBF4B DBH DBNDD1 DCAF4L1 DCBLD1 DCBLD2 DCDC2B DCPH1 DCST1 DCST2 DCUN1D4 DDB2 DDIT4 DDTL DDX25 DEDD2 DEF8 DENND2B DENND2D DENND5B DENND6B DEPDC5 DHFR2 DHRS1 DHRS3 DHRS4L2 DHX34 DHX58 DIO1 DIP2A DISP1 DISP2 DIXDC1 DLG2 DLG3 DLG4 DLG5 DLGAP5 DLK2 DLX4 DMBX1 DMC1 DMXL2 DNAAF11 DNAAF8 DNAH1 DNAH10 DNAH11 DNAH12 DNAI4 DNAJA1 DNAJA4 DNAJB1 DNAJB13 DNAJB4 DNAJC28 DNASE1 DNASE1L2 DNHD1 DNM1 DNMT3B DOC2A DOK2 DONSON DPEP2 DPF1 DPH5 DPY19L1 DPYS DPYSL2 DPYSL5 DRAM2 DRAXIN DRC10 DRC2 DRC5 DRC9 DRD2 DRICH1 DRP2 DSE DSN1 DTNA DTWD1 DTX4 DUOX1 DUOX2 DUOXA1 DUSP16 DUSP8 DYNC2I2 DYNLL1 DYNLL2 DZANK1 DZIP3 E2F2 E2F8 EAF2 EBF2 EBF4 EED EEF1AKMT3 EFCAB11 EFCAB12 EFCAB13 EFEMP2 EFNA1 EGFL7 EGR3 EHBP1L1 EIF2B4 EIF4E3 ELF4 ELFN2 ELMOD3 ELOVL2 ELOVL6 EME1 EMILIN1 EML2 EML3 EMP2 EMX1 ENG ENKD1 ENO3 ENPP3 ENTPD5 EOGT EOMES EPAS1 EPB41L1 EPHA1 EPN3 ERCC4 ERFL ERMARD ERVH48-1 ESCO2 ESPL1 ESRRB ESYT3 ETFBKMT ETNK1 ETV6 EVA1B EVA1C EXO1 EXTL2 EYA3 EZH2 F12 FAAP24 FADS2 FADS3 FAM111A FAM131A FAM131B FAM13A FAM151B FAM161A FAM167B FAM168A FAM186A FAM186B FAM193B FAM227A FAM227B FAM53A FAM76A FAM78A FAM78B FANCA FANCI FASTKD1 FBF1 FBLL1 FBLN1 FBN3 FBXL22 FBXL4 FBXO10 FBXO15 FBXO24 FBXO4 FBXO43 FBXO44 FBXO46 FBXO48 FBXW10 FCER1G FCGBP FCHO1 FCHSD1 FCSK FDXR FERMT2 FGD4 FGF11 FGF9 FGFR3 FGFR4 FHL2 FHL3 FILIP1 FIMP1 FIRRM FKBP10 FKBP5 FKBP8 FKBP9 FLNC FLRT1 FLT3LG FLYWCH1 FMNL3 FN3K FNDC11 FNDC5 FOSB FOSL2 FOXA3 FOXD2 FOXD4L1 FOXH1 FOXN4 FOXO6 FPGT FRMD4A FRMD5 FSCN2 FSCN3 FSD1 FSD1L FSTL1 FSTL3 FUT2 FUT3 GAA GABBR1 GABPB2 GAL3ST4 GALE GALK1 GALNT3 GALNT8 GATM GBA2 GBP2 GBP5 GCH1 GCNA GDF11 GDF7 GDF9 GDPD1 GDPD3 GDPD5 GDPGP1 GEMIN6 GFRA3 GHDC GIMAP2 GIMAP7 GIN1 GINS1 GIPR GJA3 GJC1 GK GKAP1 GLB1L GLCCI1 GLI1 GLI3 GLI4 GLIS2 GMNN GNB3 GNGT2 GNMT GNRH1 GOLGA1 GOLGA7B GOLGA8B GOLGA8O GOLGA8Q GOLPH3L GPAT3 GPC1 GPC2 GPD1 GPNMB GPR132 GPR137 GPR137C GPR152 GPR153 GPR161 GPR162 GPR174 GPR18 GPR180 GPR35 GPR4 GPR61 GPR68 GPR83 GPRASP1 GPRASP3 GPSM1 GRAMD1C GRAP2 GREB1 GREB1L GRIN2D GRK4 GRM2 GSDMB GSN GSTCD GSTM2 GSTM3 GSTO2 GSX1 GUCA1B GUCY1B1 GVQW3 H1-4 H1-5 H2BC6 H3C6 H3C8 HABP4 HAPLN2 HAPLN3 HARBI1 HAS3 HAUS1 HAUS5 HCAR3 HCN3 HDAC11 HDAC6 HEATR5A HEBP2 HELB HELLS HEMK1 HERC3 HERC4 HESX1 HEXIM2 HEY1 HGSNAT HHIPL1 HIC1 HIF1AN HIVEP2 HIVEP3 HLA-DMA HLA-DMB HLA-F HLF HMGCL HMX2 HOMER2 HOOK2 HOOK3 HOXA13 HOXB13 HOXB4 HOXC10 HOXC11 HPCA HRH1 HSD11B1L HSD17B1 HSD17B6 HSD17B7 HSDL2 HSF2BP HSF4 HSPA12A HSPA4L HSPG2 HSPH1 HYAL1 HYCC2 HYKK ICAM5 ID1 ID3 IDH1 IDI1 IFFO1 IFI27 IFI27L1 IFI27L2 IFIT1 IFT25 IFT27 IFT38 IFT46 IFT70A IFT81 IGF1R IGF2BP2 IGFBP4 IGFBP6 IGIP IGLON5 IKZF3 IKZF4 IL10RB IL11RA IL17B IL17RC IL21R IL26 IL2RB IL4I1 IL9R IMPG2 INCA1 INF2 INHBC INO80E INPP5D INPPL1 INTS13 INTS3 INTS6L INTS8 IPO13 IQCC IQCN IQGAP3 IRAG2 IRAK2 IRAK3 IRAK4 IRF1 IRF2 IRF3 IRF7 IRF9 ITGA1 ITGA10 ITGA2B ITGA5 ITGA7 ITGAV ITGB3BP ITGB4 ITIH3 JADE2 JADE3 JAG2 JAM2 JAZF1 JCAD JDP2 JMJD7-PLA2G4B JRKL JUN KANK1 KANK2 KANK3 KANTR KAT2A KAT2B KATNAL1 KATNAL2 KAZALD1 KBTBD13 KBTBD3 KCNA2 KCNAB3 KCNC1 KCNC3 KCNC4 KCND1 KCNIP2 KCNJ10 KCNK17 KCNQ3 KCTD11 KCTD15 KCTD19 KCTD21 KCTD6 KCTD7 KHDC3L KHDC4 KHK KIAA0040 KIAA0319L KIAA0513 KIAA0753 KIF21A KIF5A KIF7 KIFC1 KIFC2 KIT KLC2 KLC4 KLF10 KLF9 KLHDC1 KLHL22 KLHL3 KLHL31 KLHL32 KLHL7 KLKB1 KLLN KLRG1 KMT5C KRABD2 KRABD5 KRCC1 KREMEN2 KRT72 KRT74 KRTAP5-1 KRTCAP3 KYAT1 LAMA5 LAMB3 LARGE2 LARP6 LAT2 LAX1 LBH LBX2 LCA5 LCA5L LCAT LCN12 LDAH LDB3 LDLR LDLRAD3 LEAP2 LENG9 LEPROT LETM2 LETMD1 LGALS1 LGALS4 LGALS9B LGALS9C LGI4 LGR4 LHX1 LILRA6 LILRB3 LIMA1 LIMK2 LIN28A LINGO4 LMAN2L LMF2 LMLN LMNTD2 LMOD1 LMTK1 LMTK3 LNPK LOC112694756 LOC122513141 LOC122539214 LOC389831 LOC400499 LONRF1 LOXL3 LPAR2 LPAR5 LPCAT4 LRIF1 LRP11 LRR1 LRRC10B LRRC17 LRRC20 LRRC36 LRRC37A3 LRRC45 LRRC46 LRRC56 LRRC63 LRRC66 LRRC75A LRRC75B LRRIQ3 LRTM3 LSMEM1 LSP1 LSR LST1 LTA LTB LTB4R LTBP3 LTBP4 LTK LVRN LY6G5C LY6G6C LY75 LYG1 LYG2 LYL1 LYPLAL1 LYST LZTFL1 LZTS2 MADCAM1 MAF MAGED4B MAGIX MAJIN MAK MAMLD1 MAMSTR MAP2K6 MAP3K12 MAP3K5 MAP4K1 MAP4K2 MAP7 MAPDA MAPK11 MAPK13 MAPK15 MAPK8IP1 MAPK8IP2 MAPK8IP3 MARCHF9 MAST1 MAST2 MAST3 MAST4 MASTL MATCAP1 MBOAT2 MC1R MCEE MCEMP1 MCF2 MCM8 MDGA1 MDH1B MEAK7 MED18 MED20 MED31 MED7 MEFV MEGF8 MEI1 MELK METTL15 METTL25B METTL4 MFAP1 MFSD2B MGME1 MIB1 MICA MICAL2 MICALL2 MIEF2 MINDY1 MINDY2 MISP3 MKS1 MLLT3 MLN MLXIPL MMP14 MMP23B MMP24 MMP25 MMP28 MN1 MND1 MNMIP1 MNX1 MOB3C MON1A MORC4 MORN1 MOSPD2 MPL MPP2 MR1 MRC2 MRNIP MROH6 MROH7 MROH8 MRPS31 MSANTD2 MSH5 MSLN MSMB MST1 MST1R MSTN MTCL2 MTERF3 MTHFSD MTIF3 MTMR11 MTRF1 MUC20 MUC4 MUTYH MVK MXRA7 MXRA8 MYBL1 MYCBPAP MYH11 MYH15 MYL9 MYLK MYO15A MYO1A MYO1C MYO1E MYO1F MYO7B MYOM1 MYORG MYRF MYT1 NAALAD2 NAB1 NAB2 NABP1 NACC2 NAGK NAGS NANOS3 NAPEPLD NAPSA NBEAL1 NBEAL2 NBPF8 NCAPG NCKIPSD NCOA7 NCR2 NDC80 NDUFAF1 NDUFB1 NDUFV3 NECAB3 NEDD1 NEIL3 NEK11 NEURL1B NEUROD2 NFAM1 NFATC4 NFE2L2 NFKB2 NFKBID NFKBIL1 NFS1 NHLH1 NHLRC4 NIBAN2 NIT1 NKIRAS1 NKPD1 NKX3-2 NLGN2 NLRC3 NLRP1 NLRP6 NMNAT1 NNAT NOL12 NOL3 NOL4L NOSTRIN NOTUM NOXRED1 NPAS4 NPHP1 NPHP3 NPIPB15 NPIPB4 NPR2 NPW NQO2 NR1H3 NR3C1 NR4A1 NR5A1 NR6A1 NRBP2 NRCAM NRGN NRM NRXN2 NSMCE2 NSUN6 NT5DC2 NT5M NTAN1 NTN3 NTN5 NTNG2 NTSR1 NUDT17 NUDT6 NUP210L NUP43 NWD1 NYAP1 OAS3 OBSCN OBSL1 OCLN ODAD1 ODAD3 ODAPH OGDHL OGG1 OLFM2 OMA1 ONECUT1 ONECUT2 OPN3 OPRL1 OR2H2 OR5B2 OR5B21 ORM1 ORM2 OSCAR OTOF OTUD7A OTULINL OVOL1 OVOL3 OXSM OXTR P2RX1 PAAF1 PABIR3 PABPC1L PACSIN3 PAFAH2 PAIP2B PALM PAM16 PAN2 PANK1 PANX2 PAOX PAQR8 PARD6G PARP10 PARP3 PARS2 PASK PBX3 PCBP4 PCDH9 PCDHGA1 PCK2 PCOLCE PCP2 PCSK4 PCSK6 PCTP PCYOX1L PDE1B PDE6G PDLIM7 PDX1 PDZD4 PDZD7 PEA15 PEAK1 PELI3 PER3 PEX39 PEX6 PFKFB1 PFKFB4 PFN4 PGAP6 PGBD4 PGBD5 PGGHG PGLYRP2 PGPEP1 PHACTR3 PHETA1 PHETA2 PHF1 PHF21A PHF24 PHKG2 PHLDA1 PHLDB1 PHLDB2 PHOSPHO1 PHYHD1 PIANP PIDD1 PIF1 PIGP PIGV PIGZ PIK3R3 PINLYP PITPNM3 PJVK PKD2L1 PKIB PKMYT1 PKP4 PLA2G4C PLAAT4 PLAC8 PLAC8L1 PLAGL1 PLCB2 PLCB3 PLCXD1 PLD4 PLEKHA6 PLEKHA7 PLEKHG2 PLEKHG5 PLEKHG6 PLEKHH1 PLEKHH2 PLEKHH3 PLEKHO2 PLIN1 PLOD3 PLXNA3 PLXNB3 PMEL PMM1 PNLDC1 PNMA3 PNPLA3 PNPLA7 PNPO POLD3 POLD4 POLE2 POLH POLI POLN POLQ POMT2 POPDC1 POU2F2 POU3F2 POU6F1 PPARD PPEF1 PPEF2 PPFIA4 PPIL3 PPL PPOX PPP1R10 PPP1R12B PPP1R1C PPP1R21 PPP1R3E PPP2R5B PPWD1 PRAM1 PRCD PRDM15 PRDM6 PRICKLE4 PRIM1 PRIMPOL PRKAA2 PRKCG PRKCZ PROC PROCA1 PROM2 PROX1 PRR29 PRR33 PRRT1 PRRT2 PRRT4 PRSS16 PRSS27 PRSS53 PRSS57 PRX PSD PSMC3IP PSMG3 PSPH PSPN PSRC1 PTCD2 PTCH1 PTCH2 PTGR2 PTK7 PTPN22 PTPRF PTPRJ PURA PURG PWWP3A PYROXD2 QPRT QRICH2 R3HCC1L RAB23 RAB26 RAB27A RAB2B RAB30 RAB33A RAB36 RAB37 RAB3B RAB3IP RAB40A RAB42 RAB4B RAB6B RABGEF1 RABL2A RAC3 RACGAP1 RAD52 RAD54L RADIL RAPGEF3 RARG RASAL1 RASD2 RASGRF2 RASGRP2 RASGRP4 RASIP1 RASL10A RASL10B RASSF2 RASSF4 RASSF7 RBM14 RBM20 RBM45 RBM4B RBPMS2 RCAN1 RCBTB2 RCCD1 RCN3 RDH13 RDH5 RDM1 RDX RECQL4 RECQL5 REELD1 REM2 RETN RETSAT RFPL2 RFX1 RFX2 RFX3 RGL2 RGP1 RGPD1 RGPD3 RGS14 RGS22 RGS3 RGS9 RGS9BP RHBDD1 RHBDF2 RHBDL3 RHCG RHO RHOBTB2 RHOC RIBC2 RIDA RILP RILPL1 RIN1 RIPOR1 RLIG1 RMI1 RMI2 RNF112 RNF146 RNF151 RNF157 RNF166 RNF170 RNF208 RNF212B RNF215 RNF32 RNFT1 RNFT2 ROBO3 ROGDI RORC RPAP2 RPE RPP25L RPP30 RRAS RRM2 RSAD2 RSKR RSPH3 RSRP1 RTBDN RTL3 RUMY1 RUMY4 RWDD2A RWDD2B RYR1 S100A1 S100A3 S100A4 S100PBP SACK1E SACK1F SACK1H SACM1L SAMD1 SAMD10 SAMD11 SAMD4A SANBR SAPCD1 SAR1B SAT1 SATB2 SAXO1 SAXO2 SAXO3 SAXO6 SCG2 SCG5 SCN3B SCN5A SCNN1A SCNN1D SCRN2 SCRT1 SCUBE1 SCUBE3 SCYL3 SDCCAG8 SDHAF4 SEC14L1 SEC22A SEC31B SEMA3B SEMA4G SEMA6C SEMA7A SENP1 SEPTIN12 SEPTIN4 SERAC1 SERGEF SERPINE3 SERPINF2 SERPINH1 SERPINI1 SESN1 SESN3 SFXN5 SGK2 SGSM1 SGSM2 SH2B1 SH2D3C SH2D6 SH3BGR SH3BP1 SH3GL3 SH3RF1 SHANK1 SHISA4 SHISA7 SHOC1 SHOX2 SIGIRR SIGLEC10 SIGLEC16 SIPA1 SIRPA SIRPB1 SIRT3 SIRT4 SIRT5 SIX5 SKA1 SKIDA1 SKP2 SLAMF6 SLC11A1 SLC12A4 SLC12A5 SLC12A6 SLC13A4 SLC14A1 SLC15A2 SLC16A11 SLC16A13 SLC16A3 SLC16A4 SLC22A17 SLC22A23 SLC22A5 SLC25A1 SLC25A12 SLC25A19 SLC25A20 SLC25A23 SLC25A27 SLC25A30 SLC25A34 SLC25A35 SLC25A41 SLC25A42 SLC25A45 SLC26A6 SLC26A7 SLC26A8 SLC27A1 SLC27A3 SLC29A2 SLC2A11 SLC2A4RG SLC30A3 SLC30A4 SLC30A5 SLC34A2 SLC34A3 SLC35A1 SLC37A2 SLC38A3 SLC43A1 SLC45A2 SLC49A3 SLC4A2 SLC4A8 SLC4A9 SLC50A1 SLC51A SLC5A2 SLC5A3 SLC60A2 SLC67A1 SLC6A12 SLC6A13 SLC6A20 SLC7A8 SLC7A9 SLC8A2 SLC8A3 SLC9A3 SLC9A5 SLCO2A1 SLF1 SLF2 SLFN5 SLX4 SLX4IP SMAD9 SMARCAL1 SMC1B SMIM10L2A SMIM14 SMIM22 SMKR1 SMPD3 SMTN SMUG1 SMYD4 SNAI3 SNPH SNTA1 SNTB2 SNX16 SNX27 SNX33 SOAT2 SOBP SOCS2 SOSTDC1 SOX11 SP7 SPACA6 SPAG4 SPAG6 SPARC SPATA20 SPATA24 SPATA31H1 SPATA33 SPATA6 SPATA7 SPATS2L SPC25 SPDL1 SPDYA SPEG SPG7 SPIB SPIN4 SPIRE1 SPIRE2 SPMIP4 SPMIP6 SPNS2 SPOCD1 SPOCK2 SPPL2B SPRED3 SPRYD7 SPSB2 SPSB4 SPTB SPTBN2 SPTBN4 SPTBN5 SQLE SQSTM1 SRCIN1 SREBF1 SREBF2 SRGN SRMS SSC5D SSH3 SSTR2 ST3GAL2 ST3GAL6 ST6GAL1 ST6GALNAC3 ST7L STAC STAC3 STAG3 STARD4 STARD5 STARD8 STAT2 STAT4 STIM2 STK36 STK38 STKLD1 STOML1 STOX1 STOX2 STPG3 STRA6 STRADA STRC STRIP2 STX16 STX1A STX1B STXBP4 STYXL1 SULT1A3 SUOX SUPT20H SUSD5 SV2A SWAP70 SWT1 SYNE4 SYNGAP1 SYNGR1 SYNGR3 SYNJ1 SYNJ2 SYNPO SYP SYT16 TAC3 TAF12 TAF6 TAFA2 TAGLN TAOK2 TARS2 TAS2R4 TAS2R5 TBC1D17 TBC1D2 TBC1D3G TBC1D3L TBC1D8B TBCK TBKBP1 TBX10 TBX6 TC2N TCAIM TCAP TCEA3 TCEANC2 TCF19 TCF7L1 TCHH TCP10L TCTN1 TDRD6 TDRKH TEAD3 TECPR2 TECTA TEP1 TESK1 TESMIN TEX22 TF TFAP2E TFB1M TFEB TGFA TGFB3 TGFBR3L TGM1 THAP2 THAP6 THAP8 THBS2 THBS3 THEM5 THNSL1 THRA THSD8 THY1 TICRR TIGD4 TIPE2 TJAP1 TJP3 TK1 TLCD1 TLCD3B TLCD4 TLE2 TLE6 TLL1 TLR5 TM7SF2 TMA7B TMBIM1 TMC4 TMC6 TMCC2 TMCO6 TMED8 TMEM106A TMEM106C TMEM107 TMEM116 TMEM121 TMEM143 TMEM145 TMEM151A TMEM165 TMEM169 TMEM175 TMEM178A TMEM181 TMEM182 TMEM184A TMEM187 TMEM198 TMEM200B TMEM204 TMEM216 TMEM221 TMEM225B TMEM229B TMEM253 TMEM269 TMEM272 TMEM38A TMEM41B TMEM42 TMEM44 TMEM63A TMEM63B TMEM65 TMEM79 TMEM81 TMEM8B TMEM9 TMEM98 TMOD2 TMPRSS13 TMPRSS3 TMPRSS6 TMT1A TNFAIP2 TNFRSF12A TNFRSF13C TNFRSF14 TNFRSF25 TNFSF13 TNFSF4 TNK1 TNK2 TNNC1 TNNT3 TNS2 TNXB TOB2 TOGARAM2 TOP6BL TOR2A TP53I11 TP53I13 TP53INP1 TP53INP2 TPCN1 TPD52L1 TPM2 TPMT TPPP TPRA1 TPSG1 TRA2A TRABD2A TRAF1 TRAF2 TRAF3IP3 TRAPPC5 TRARG1 TRIM16 TRIM17 TRIM22 TRIM3 TRIM45 TRIM46 TRIM56 TRIM66 TRIM69 TRIM7 TRIM73 TRIOBP TRIP10 TRIQK TRMT1L TRMU TRPM4 TRPV1 TSC22D3 TSGA10 TSLP TSNAXIP1 TSPAN10 TSPAN11 TSPAN15 TSPAN32 TSPAN9 TSPOAP1 TTBK2 TTC23 TTC23L TTC24 TTC34 TTC38 TTC7A TTC9C TTLL3 TTLL7 TTYH1 TUBA3D TUBB3 TUBG2 TUT1 TXNDC15 TXNIP TYK2 TYMP TYRO3 TYSND1 UBA7 UBAP1L UBE2QL1 UBE2T UBE3B UCP3 UFSP1 ULBP2 UMODL1 UNC5C UNC5CL UNKL UPF3B UPK2 URGCP USO1 USP28 USP35 USP44 USP54 USP6 UST UTS2R UVSSA VAMP1 VAMP4 VANGL2 VEGFA VLDLR VMO1 VSIG10 VSIG10L VSX1 VWA3A VWA5B2 VWA7 WASHC3 WDCP WDHD1 WDR47 WDR53 WDR5B WDR86 WDR90 WHRN WNK3 WNK4 WNT2B WNT3 WNT5B WNT8A WNT8B WT1 WWC3 WWTR1 XCR1 XKR5 XPNPEP3 XYLT1 XYLT2 YBX2 YEATS2 YIPF1 YJEFN3 YJU2B YPEL3 ZBED8 ZBED8L ZBTB1 ZBTB12 ZBTB25 ZBTB32 ZBTB37 ZBTB46 ZBTB7B ZC3H4 ZC3H6 ZCCHC17 ZCCHC8 ZCCHC9 ZCWPW1 ZDHHC11 ZDHHC11B ZDHHC13 ZDHHC16 ZDHHC23 ZFHX2 ZFP14 ZFP2 ZFP41 ZFP62 ZFP90 ZFYVE19 ZFYVE28 ZGLP1 ZKSCAN3 ZKSCAN7 ZMAT1 ZMYND10 ZNF132 ZNF133 ZNF18 ZNF181 ZNF205 ZNF248 ZNF25 ZNF324B ZNF343 ZNF35 ZNF382 ZNF385A ZNF385C ZNF396 ZNF397 ZNF425 ZNF429 ZNF431 ZNF438 ZNF461 ZNF467 ZNF490 ZNF491 ZNF514 ZNF517 ZNF518A ZNF540 ZNF544 ZNF546 ZNF558 ZNF563 ZNF571 ZNF589 ZNF594 ZNF599 ZNF610 ZNF616 ZNF621 ZNF623 ZNF638 ZNF658 ZNF672 ZNF674 ZNF681 ZNF684 ZNF691 ZNF692 ZNF700 ZNF763 ZNF768 ZNF774 ZNF780B ZNF785 ZNF789 ZNF790 ZNF81 ZNF814 ZNF83 ZNF843 ZNF844 ZNF862 ZNF880 ZNF91 ZSCAN18 ZSCAN21 ZSCAN22 ZSCAN30 ZSCAN31 ZSWIM3 ZSWIM9 ZWINT ZYG11B
